Paper: PMC12294711
Gene lists read by software from the paper's tables and supplementary files (Rummagene). Names were converted to human gene symbols, whatever the organism studied; row order is not kept.

Column: genes-16-00814.nxml-Table_A1-Gene_Symbol
Genes (37): ACAA2 ACAT1 ACTA1 CASQ1 CAVIN4 CKMT2 DDN DLD DSP FHL1 FHL2 GOT1 KLHL31 LPL LRRC2 MYL3 MYPN NDRG4 NDUFS1 NRAP P2RX5 PDHA1 PDLIM5 PLN PPP1R3A RPL3L RYR2 SCN1A SLC6A17 SMPX SMYD1 SUCLA2 TECRL TRIM72 TUBA4A UGP2 XIRP2
